Paper: PMC10315806
Gene lists read by software from the paper's tables and supplementary files (Rummagene). Names were converted to human gene symbols, whatever the organism studied; row order is not kept.

Column: CAM4-12-13455.nxml--Name
Caption: We screened differentially expressed mRNA (Figure **1**)  Top 10 key nodes in networkCDKN2AMYCPPARGSNAI2CAV1ID1miR‐215‐5pRACGAP1DTLSMC4
Genes (9): CAV1 CDKN2A DTL ID1 MYC PPARG RACGAP1 SMC4 SNAI2
